Paper: PMC7947218
Source: Rummagene, which extracts columns of genes from supplementary tables. Genes are given as human symbols even where the study used another organism, and not in the table's order.

Column: Table_1.docx-2-Gene_Name
Caption: Click here for additional data file
Genes (143): MAP3K5, LCK, RPS6KA2, TNFAIP3, CCL2, JUN, TLR6, HRAS, EDARADD, ERBIN, IRF9, CFLAR, CACNA1F, RIPK2, IL17RA, CARD14, CASP8, GBP5, GADD45B, CXCL2, PARP1, DUSP1, CASP1, PRKCA, CCL4, IL6, RIGI, DDX3X, PIN1, IL1B, ATG12, TLR3, CACNA1D, MEFV, IL1R1, RRAS, RNASEL, ISG15, TLR7, CACNA1A, DUSP5, FGF1, GSDMD, STK3, PTPN5, TNFRSF11A, TAB1, MAP2K1, IRF7, KDR, LTB, FOSL1, GBP7, TNF, IFIH1, TRIM25, VEGFA, TEK, NFKBIB, DDIT3, PIK3CD, TXNIP, MAPK6, STAT2, MEF2C, CCL3, PIDD1, CCL5, CTSB, DAXX, MET, NFATC1, DUSP6, TLR4, ITPR2, LAT, NAMPT, NOD2, EFNA1, DUSP10, IFNB1, DHX58, DUSP8, NLRC4, IL18, BLNK, S100A8, IRF5, MAP3K13, CD40, MMP13, ANTXR1, PLAU, MAPK12, GBP3, CSF1, SPP1, CCL7, GBP4, ATF4, JUND, PGF, CSF2, TICAM2, CD14, MKNK1, IGF1, STMN1, FOS, OAS2, CXCL10, FLNC, CYBB, CACNA1B, USP25, IL17RC, TNFSF13B, PDGFRB, GADD45A, CD86, GBP2, TRAF3, CTSK, BCL2, CXCL11, CASP4, BCL2L1, TOLLIP, SRSF1, STAT1, ICAM1, CACNB2, DUSP9, NOD1, CSF3, PTGS2, TICAM1, MAP2K3, IL1A, LCN2, OAS3, FOSB, CXCL3
